Paper: PMC3295804
Gene lists read by software from the paper's tables and supplementary files (Rummagene). Names were converted to human gene symbols, whatever the organism studied; row order is not kept.

Column: 1471-2164-12-597.pdf-3-Gene; 1471-2164-12-597.nxml--Gene_name
Caption: YH blood cells and mDC cell line. As expected, the results revealed that only 2**1**  Top 21 Gene Ontology categories between the YH and the mDC samplesHELLSMSI1CEBPEEML2GLTSCR2TBC1D17BDH1COL23A1WASF1MYO1GARMCX2MMP21ITGA7DHRS12AURKCSOX18CIDECPF4MARCKSPRAF2FAM155B
Genes (21): PRAF2, DHRS12, NALF2, WASF1, MSI1, HELLS, NOP53, ITGA7, MMP21, MYO1G, COL23A1, TBC1D17, CIDEC, SOX18, EML2, CEBPE, BDH1, ARMCX2, PF4, AURKC, MARCKS
